Paper: PMC1891101
Source: Rummagene, which extracts columns of genes from supplementary tables. Genes are given as human symbols even where the study used another organism, and not in the table's order.

Column: 1471-2172-8-6.nxml--Analyte
Caption: responses, the time-courses of cytokine levels were mathematically modeled, and time-dependent inductions of the **3**  Discriminators of BCG effects versus TNF and LPS over timeGM-CSFIL-1 betaIL-2IL-3IL-4IL-6IL-10IL-12p70IL-17KCRANTES*
Genes (7): IL10 IL3 IL4 IL6 CALCA IL2 IL17A
